Source: Rummagene, which extracts columns of genes from supplementary tables. Genes are given as human symbols even where the study used another organism, and not in the table's order.

Genes (639): AARS1, AARS2, ABCA7, ABCB7, ABCD1, ABHD12, ABHD5, ACAD9, ACADL, ACADM, ACADS, ACADVL, ACD, ACO2, ACOX1, ACTA1, ACTB, ACVR1, ACY1, ADAR, ADCY5, ADCY6, ADGRG1, AFG3L2, AGA, AGL, AGRN, AHI1, AIFM1, AIMP1, AIRE, ALDH18A1, ALDH3A2, ALDH5A1, ALG2, ALG6, ALS2, AMACR, AMPD1, ANG, ANO10, ANO5, AOC1, AP4B1, AP4E1, AP4M1, AP4S1, AP5Z1, APOE, APP, APTX, ARFGEF2, ARG1, ARHGEF10, ARL13B, ARSA, ARX, ASAH1, ASPA, ATCAY, ATL1, ATM, ATP13A2, ATP1A3, ATP2A1, ATP2B4, ATP6AP2, ATP7A, ATP7B, ATP8A2, ATXN2, AUH, B3GNT2, B4GAT1, BAG3, BCAP31, BCS1L, BEAN1, BIN1, BRAF, BSCL2, BTD, C19orf12, CA2, CA8, CACNA1A, CACNA1G, CACNA1S, CACNB4, CAPN3, CAV3, CAVIN1, CC2D2A, CCDC88C, CCT5, CEP290, CFH, CFL2, CHAT, CHKB, CHMP2B, CHRM1, CHRNA1, CHRNB1, CHRND, CHRNE, CHRNG, CHST14, CLCN1, CLCN2, CLN3, CLN5, CLN6, CLN8, CNTN1, COL12A1, COL4A1, COL4A2, COL6A1, COL6A2, COL6A3, COLQ, COMT, COQ2, COQ8A, COQ9, CORIN, COX10, COX15, COX6B1, CP, CPT2, CRPPA, CRYAB, CSF1R, CSTB, CTC1, CTDP1, CTDSP2, CTSD, CYP27A1, CYP7B1, D2HGDH, DAG1, DAO, DARS2, DCAF17, DCTN1, DES, DLAT, DMD, DMPK, DNAJB2, DNAJB6, DNAJC19, DNAJC5, DNAJC6, DNM2, DNMT1, DOK7, DPAGT1, DPM1, DPM3, DPP6, DRD1, DST, DYNC1H1, DYSF, EARS2, EGR2, EIF2B1, EIF2B2, EIF2B3, EIF2B4, EIF2B5, EIF4G1, ELOVL4, ELP1, EMD, ENO3, ENTPD1, EPM2A, ERBB3, ERBB4, ERCC2, ERCC3, ERCC4, ERCC5, ERCC6, ERCC8, ERLIN2, ETFA, ETFB, ETFDH, EXOSC3, FA2H, FARS2, FASTKD2, FBLN5, FBN2, FBXO7, FGD4, FGF14, FHL1, FIG4, FKBP10, FKBP14, FKRP, FKTN, FLNC, FLVCR1, FMR1, FOLR1, FOXG1, FOXRED1, FTL, FUCA1, FUS, FXN, GAA, GAD1, GALC, GAN, GARS1, GATA3, GBA1, GBE1, GCDH, GCH1, GDAP1, GFAP, GFM1, GFPT1, GJB1, GJC2, GLA, GLB1, GLE1, GM2A, GNE, GOSR2, GRM1, GRN, GYG1, GYS1, HACE1, HADH, HADHA, HADHB, HARS1, HCN1, HEPACAM, HEXA, HEXB, HFE, HK1, HMGCL, HOOK1, HOXD10, HPRT1, HSD17B4, HSPB1, HSPB3, HSPB8, HSPD1, HTRA1, HTRA2, HYCC1, IDS, IFIH1, IGHMBP2, INF2, ISCU, ITGA7, ITM2B, ITPR1, KANK1, KARS1, KBTBD13, KCNA1, KCNA4, KCNC3, KCND3, KCNE3, KCNJ10, KCNJ2, KCNJ5, KCNMA1, KCNQ2, KCTD7, KIF1A, KIF1B, KIF5A, KLHL9, L1CAM, L2HGDH, LAMA1, LAMA2, LAMB2, LAMC1, LAMP2, LARGE1, LDB3, LDHA, LITAF, LMNA, LMNB1, LMNB2, LPIN1, LRP4, LRPPRC, LRRK2, LRSAM1, LYST, MAPT, MARS2, MATR3, MCOLN1, MECP2, MED12, MED25, MED9, MEGF10, MFN2, MFSD8, MLC1, MMACHC, MPV17, MPZ, MRE11, MSTN, MTCH1, MTFMT, MTHFR, MTM1, MTMR14, MTMR2, MTPAP, MTRFR, MTTP, MUSK, MYBPC1, MYF6, MYH14, MYH2, MYH3, MYH7, MYH7B, MYH8, MYOT, NAGLU, NAT8, NDRG1, NDUFA1, NDUFA12, NDUFA2, NDUFA9, NDUFAF1, NDUFAF2, NDUFAF5, NDUFAF6, NDUFS1, NDUFS2, NDUFS3, NDUFS4, NDUFS7, NDUFS8, NDUFV1, NEB, NEFH, NEFL, NEK1, NEU1, NGF, NHLRC1, NIPA1, NKX2-1, NLGN1, NOP56, NOTCH3, NPC1, NPC2, NPHP1, NTRK1, NUBPL, NUP62, OCLN, OCRL, OPA1, OPA3, OPTN, ORAI1, PABPN1, PANK2, PARK7, PAX6, PC, PDE10A, PDE8B, PDGFB, PDHA1, PDHX, PDP1, PDSS1, PDSS2, PDYN, PEX1, PEX10, PEX11B, PEX12, PEX13, PEX14, PEX16, PEX19, PEX2, PEX26, PEX3, PEX5, PEX6, PEX7, PFKM, PFN1, PGAM2, PGK1, PGM1, PHGDH, PHKA1, PHKB, PHYH, PIEZO2, PIK3R5, PINK1, PIP5K1C, PLA2G6, PLEC, PLEKHG5, PLOD2, PLP1, PLPP6, PMM2, PMP22, PMPCA, PNKD, PNKP, PNPLA2, PNPLA6, PODXL, POLG, POLG2, POLH, POLQ, POLR1C, POLR3A, POLR3B, POMGNT1, POMT1, POMT2, PON1, PON2, PON3, PPP2R2B, PPT1, PQBP1, PRDX6, PREPL, PRF1, PRICKLE1, PRKCG, PRKN, PRKRA, PRNP, PRPH, PRPS1, PRRT2, PRX, PSAP, PSAT1, PSEN1, PSEN2, PTEN, PUS1, PXMP2, PYGM, RAB39B, RAB3GAP1, RAB3GAP2, RAB7A, RAPSN, REEP1, RELN, RETREG1, RNASEH2A, RNASEH2B, RNASEH2C, RNASET2, RNF170, RPGRIP1L, RPIA, RRM2B, RTN2, RUBCN, RYR1, SACS, SAMHD1, SBF2, SCN10A, SCN2A, SCN4A, SCN8A, SCN9A, SCO2, SCP2, SDHA, SDHAF1, SDHB, SELENON, SETX, SGCA, SGCB, SGCD, SGCE, SGCG, SH3TC2, SIGMAR1, SIL1, SLC12A6, SLC16A1, SLC16A2, SLC17A5, SLC19A3, SLC1A3, SLC20A2, SLC22A5, SLC25A12, SLC25A15, SLC25A20, SLC2A1, SLC30A10, SLC33A1, SLC5A7, SLC6A1, SLC6A3, SMPD1, SNCA, SOD1, SOX10, SPART, SPAST, SPG11, SPG21, SPG7, SPR, SPTBN2, SPTLC1, SPTLC2, SQSTM1, SRCAP, STIM1, STX11, STXBP2, SUCLA2, SUMF1, SURF1, SYCP2, SYNE1, SYNE2, SYT14, SYT2, TACO1, TACR1, TAF1, TAF15, TARDBP, TBCE, TBK1, TCAP, TDP1, TENM4, TGM6, TH, THAP1, TIMM8A, TINAGL1, TK2, TMEM216, TMEM43, TMEM67, TMEM70, TNNI2, TNNT1, TNNT3, TOMM40, TOR1A, TPM2, TPM3, TPP1, TREM2, TREX1, TRIM32, TRPA1, TRPV4, TSEN54, TSFM, TTBK2, TTC19, TTN, TTPA, TTR, TUFM, TWNK, TYMP, TYROBP, UBA1, UBQLN2, UCHL1, UNC13D, UQCRQ, VAPB, VCP, VEGFA, VLDLR, VMA21, VPS13A, VPS35, VRK1, WASHC5, WDR45, WDR81, WFS1, WNK1, WWOX, WWTR1, XK, XPA, XPC, YARS1, YARS2, ZFYVE26, ZFYVE27
Column: Data_Sheet_1.XLSX-Neurodegenerative_neurologica-Approved_symbol
Caption: (Kalia et al., 2017). The virtual gene lists per panel can be found in **Supplementary File S1**  Contains lists of genes for each category of virtual panels  Click here for additional data file

Genes (640): AARS1, AARS2, ABCA7, ABCB7, ABCD1, ABHD12, ABHD5, ACAD9, ACADL, ACADM, ACADS, ACADVL, ACD, ACO2, ACOX1, ACTA1, ACTB, ACVR1, ACY1, ADAR, ADCY5, ADCY6, ADGRG1, AFG3L2, AGA, AGL, AGRN, AHI1, AIFM1, AIMP1, AIRE, ALDH18A1, ALDH3A2, ALDH5A1, ALG2, ALG6, ALS2, AMACR, AMPD1, ANG, ANO10, ANO5, AOC1, AP4B1, AP4E1, AP4M1, AP4S1, AP5Z1, APOE, APP, APTX, ARFGEF2, ARG1, ARHGEF10, ARL13B, ARSA, ARX, ASAH1, ASPA, ATCAY, ATL1, ATM, ATP13A2, ATP1A3, ATP2A1, ATP2B4, ATP6AP2, ATP7A, ATP7B, ATP8A2, ATXN2, AUH, B3GNT2, B4GAT1, BAG3, BCAP31, BCS1L, BEAN1, BIN1, BRAF, BSCL2, BTD, C19orf12, CA2, CA8, CACNA1A, CACNA1G, CACNA1S, CACNB4, CAPN3, CAV3, CAVIN1, CC2D2A, CCDC88C, CCT5, CEP290, CFH, CFL2, CHAT, CHKB, CHMP2B, CHRM1, CHRNA1, CHRNB1, CHRND, CHRNE, CHRNG, CHST14, CLCN1, CLCN2, CLN3, CLN5, CLN6, CLN8, CNTN1, COL12A1, COL4A1, COL4A2, COL6A1, COL6A2, COL6A3, COLQ, COMT, COQ2, COQ8A, COQ9, CORIN, COX10, COX15, COX6B1, CP, CPT2, CRPPA, CRYAB, CSF1R, CSTB, CTC1, CTDP1, CTDSP2, CTSD, CYP27A1, CYP7B1, D2HGDH, DAG1, DAO, DARS2, DCAF17, DCTN1, DES, DLAT, DMD, DMPK, DNAJB2, DNAJB6, DNAJC19, DNAJC5, DNAJC6, DNM2, DNMT1, DOK7, DPAGT1, DPM1, DPM3, DPP6, DRD1, DST, DYNC1H1, DYSF, EARS2, EGR2, EIF2B1, EIF2B2, EIF2B3, EIF2B4, EIF2B5, EIF4G1, ELOVL4, ELP1, EMD, ENO3, ENTPD1, EPM2A, ERBB3, ERBB4, ERCC2, ERCC3, ERCC4, ERCC5, ERCC6, ERCC8, ERLIN2, ETFA, ETFB, ETFDH, EXOSC3, FA2H, FARS2, FASTKD2, FBLN5, FBN2, FBXO7, FGD4, FGF14, FHL1, FIG4, FKBP10, FKBP14, FKRP, FKTN, FLNC, FLVCR1, FMR1, FOLR1, FOXG1, FOXRED1, FTL, FUCA1, FUS, FXN, GAA, GAD1, GALC, GAN, GARS1, GATA3, GBA1, GBE1, GCDH, GCH1, GDAP1, GFAP, GFM1, GFPT1, GJB1, GJC2, GLA, GLB1, GLE1, GM2A, GNE, GOSR2, GRM1, GRN, GYG1, GYS1, HACE1, HADH, HADHA, HADHB, HARS1, HCN1, HEPACAM, HEXA, HEXB, HFE, HK1, HMGCL, HOOK1, HOXD10, HPRT1, HSD17B4, HSPB1, HSPB3, HSPB8, HSPD1, HTRA1, HTRA2, HYCC1, IDS, IFIH1, IGHMBP2, INF2, ISCU, ITGA7, ITM2B, ITPR1, KANK1, KARS1, KBTBD13, KCNA1, KCNA4, KCNC3, KCND3, KCNE3, KCNJ10, KCNJ2, KCNJ5, KCNMA1, KCNQ2, KCTD7, KIF1A, KIF1B, KIF5A, KLHL9, L1CAM, L2HGDH, LAMA1, LAMA2, LAMB2, LAMC1, LAMP2, LARGE1, LDB3, LDHA, LITAF, LMNA, LMNB1, LMNB2, LPIN1, LRP4, LRPPRC, LRRK2, LRSAM1, LYST, MAPT, MARS2, MATR3, MCOLN1, MECP2, MED12, MED25, MED9, MEGF10, MFN2, MFSD8, MLC1, MMACHC, MPV17, MPZ, MRE11, MSTN, MTCH1, MTFMT, MTHFR, MTM1, MTMR14, MTMR2, MTPAP, MTRFR, MTTP, MUSK, MYBPC1, MYF6, MYH14, MYH2, MYH3, MYH7, MYH7B, MYH8, MYOT, NAGLU, NAT8, NDRG1, NDUFA1, NDUFA12, NDUFA2, NDUFA9, NDUFAF1, NDUFAF2, NDUFAF5, NDUFAF6, NDUFS1, NDUFS2, NDUFS3, NDUFS4, NDUFS7, NDUFS8, NDUFV1, NEB, NEFH, NEFL, NEK1, NEU1, NGF, NHLRC1, NIPA1, NKX2-1, NLGN1, NOP56, NOTCH3, NPC1, NPC2, NPHP1, NTRK1, NUBPL, NUP62, OCLN, OCRL, OPA1, OPA3, OPTN, ORAI1, PABPN1, PANK2, PARK7, PAX6, PC, PDE10A, PDE8B, PDGFB, PDHA1, PDHX, PDP1, PDSS1, PDSS2, PDYN, PEX1, PEX10, PEX11B, PEX12, PEX13, PEX14, PEX16, PEX19, PEX2, PEX26, PEX3, PEX5, PEX6, PEX7, PFKM, PFN1, PGAM2, PGK1, PGM1, PHGDH, PHKA1, PHKB, PHYH, PIEZO2, PIK3R5, PINK1, PIP5K1C, PLA2G6, PLEC, PLEKHG5, PLOD2, PLP1, PLPP6, PMM2, PMP22, PMPCA, PNKD, PNKP, PNPLA2, PNPLA6, PODXL, POLG, POLG2, POLH, POLQ, POLR1C, POLR3A, POLR3B, POMGNT1, POMT1, POMT2, PON1, PON2, PON3, PPP2R2B, PPT1, PQBP1, PRDX6, PREPL, PRF1, PRICKLE1, PRKCG, PRKN, PRKRA, PRNP, PRPH, PRPS1, PRRT2, PRX, PSAP, PSAT1, PSEN1, PSEN2, PTEN, PUS1, PXMP2, PYGM, RAB39B, RAB3GAP1, RAB3GAP2, RAB7A, RAPSN, REEP1, RELN, RETREG1, RNASEH2A, RNASEH2B, RNASEH2C, RNASET2, RNF170, RPGRIP1L, RPIA, RRM2B, RTN2, RUBCN, RYR1, SACS, SAMHD1, SBF2, SCN10A, SCN2A, SCN4A, SCN8A, SCN9A, SCO2, SCP2, SDHA, SDHAF1, SDHB, SELENON, SETX, SGCA, SGCB, SGCD, SGCE, SGCG, SH3TC2, SIGMAR1, SIL1, SLC12A6, SLC16A1, SLC16A2, SLC17A5, SLC19A3, SLC1A3, SLC20A2, SLC22A5, SLC25A12, SLC25A15, SLC25A20, SLC2A1, SLC30A10, SLC33A1, SLC5A7, SLC6A1, SLC6A3, SMPD1, SNCA, SOD1, SOX10, SPART, SPAST, SPG11, SPG21, SPG7, SPR, SPTBN2, SPTLC1, SPTLC2, SQSTM1, SRCAP, STIM1, STX11, STXBP2, SUCLA2, SUMF1, SURF1, SYCP2, SYNE1, SYNE2, SYT14, SYT2, TACO1, TACR1, TAF1, TAF15, TAFAZZIN, TARDBP, TBCE, TBK1, TCAP, TDP1, TENM4, TGM6, TH, THAP1, TIMM8A, TINAGL1, TK2, TMEM216, TMEM43, TMEM67, TMEM70, TNNI2, TNNT1, TNNT3, TOMM40, TOR1A, TPM2, TPM3, TPP1, TREM2, TREX1, TRIM32, TRPA1, TRPV4, TSEN54, TSFM, TTBK2, TTC19, TTN, TTPA, TTR, TUFM, TWNK, TYMP, TYROBP, UBA1, UBQLN2, UCHL1, UNC13D, UQCRQ, VAPB, VCP, VEGFA, VLDLR, VMA21, VPS13A, VPS35, VRK1, WASHC5, WDR45, WDR81, WFS1, WNK1, WWOX, WWTR1, XK, XPA, XPC, YARS1, YARS2, ZFYVE26, ZFYVE27
Column: Data_Sheet_1.XLSX-Neurodegenerative_neurologica-HGNC_ID
Caption: (Kalia et al., 2017). The virtual gene lists per panel can be found in **Supplementary File S1**  Contains lists of genes for each category of virtual panels  Click here for additional data file

Genes (23): ABCC8, CDKN2A, CDKN2B, FTO, GCGR, GCK, GCKR, GIPR, GLIS3, HHEX, HNF1A, HNF1B, HNF4A, INS, KCNJ11, KCNQ1, MC4R, MTNR1B, NOTCH2, PPARG, SLC30A8, TCF7L2, WFS1
Column: Data_Sheet_1.XLSX-Diabetes-Input
Caption: (Kalia et al., 2017). The virtual gene lists per panel can be found in **Supplementary File S1**  Contains lists of genes for each category of virtual panels  Click here for additional data file

Genes (25): ABCC8, CDKN2A, CDKN2B, FTO, GCGR, GCK, GCKR, GIPR, GLIS3, HHEX, HNF1A, HNF1B, HNF4A, INS, KCNJ11, KCNQ1, MAP4K2, MAP4K5, MC4R, MTNR1B, NOTCH2, PPARG, SLC30A8, TCF7L2, WFS1
Column: Data_Sheet_1.XLSX-Diabetes-Approved_symbol; Data_Sheet_1.XLSX-Diabetes-HGNC_ID
Caption: (Kalia et al., 2017). The virtual gene lists per panel can be found in **Supplementary File S1**  Contains lists of genes for each category of virtual panels  Click here for additional data file

Genes (161): ABCB1, ACP5, ACTA2, ADA, ADAR, AICDA, AIRE, AKT2, ATM, BLNK, BRCA2, BRIP1, BTK, C1QA, C1QB, C1QC, C1R, C1S, C2, C4A, C4B, C5, C6, C7, C8A, C8B, C9, CASP10, CASP8, CCN6, CD19, CD247, CD40, CD40LG, CD79A, CD79B, CD81, CES1, CFI, CR2, CTLA4, CYBA, CYBB, DCAF17, DCLRE1C, DNASE1L3, DOCK8, EDA, EDA2R, ELANE, ELN, ERCC4, FADD, FANCA, FANCB, FANCC, FANCD2, FANCE, FANCF, FANCG, FANCI, FANCL, FANCM, FAS, FASLG, FOXP3, GTF2IRD1, HLA-B, HLA-DPB1, HLA-DQA1, HLA-DQB1, HNF1A, ICOS, IFIH1, IGLL1, IKBKG, IL10, IL10RA, IL10RB, IL12A, IL12B, IL12RB2, IL21, IL23R, IL2RA, IL2RG, INS, IRGM, ITGAM, ITK, KRAS, LEMD3, LIMK1, LMNA, LMX1B, LPIN2, LRRC8A, MAGT1, MASP2, MEFV, MS4A1, MVK, MYD88, NCF1, NCF2, NCF4, NFKB1, NFKBIA, NLRP3, NOD2, NOS1, NRAS, PALB2, PDX1, PEPD, PIK3CD, PIK3R1, PLCG2, PMP22, PNP, PRF1, PRKDC, PSTPIP1, PTEN, PTF1A, PTPN2, PTPN22, PTPRC, RAD51C, RAG1, RAG2, RFC2, RNASEH2A, RNASEH2B, RNASEH2C, RNF213, SAMHD1, SBDS, SCN9A, SERPING1, SH2D1A, SLC16A2, SLC19A2, SLX4, SRCAP, STAT3, STX11, STXBP2, TLR4, TNFRSF13B, TNFRSF13C, TNFRSF1A, TREX1, TYK2, UNC13D, UNG, VPS13A, WAS, WIPF1, XIAP, XRCC2
Column: Data_Sheet_1.XLSX-Immune_disease-Input
Caption: (Kalia et al., 2017). The virtual gene lists per panel can be found in **Supplementary File S1**  Contains lists of genes for each category of virtual panels  Click here for additional data file

Genes (171): ABCB1, ACP5, ACTA2, ADA, ADAR, AICDA, AIRE, AKT2, ATM, BLNK, BRCA2, BRIP1, BTK, C1QA, C1QB, C1QC, C1R, C1S, C2, C4A, C4B, C5, C6, C7, C8A, C8B, C9, CASP10, CASP8, CCN6, CD19, CD247, CD40, CD40LG, CD79A, CD79B, CD81, CES1, CFI, CR2, CTLA4, CXCL10, CYBA, CYBB, DCAF17, DCLRE1C, DNASE1L3, DOCK8, EDA, EDA2R, ELANE, ELN, ERCC4, ERLN, FADD, FANCA, FANCB, FANCC, FANCD2, FANCE, FANCF, FANCG, FANCI, FANCL, FANCM, FAS, FASLG, FASN, FOXP3, GTF2IRD1, HLA-B, HLA-DPB1, HLA-DQA1, HLA-DQB1, HNF1A, ICOS, IFIH1, IGLL1, IKBKG, IL10, IL10RA, IL10RB, IL12A, IL12B, IL12RB2, IL21, IL23R, IL2RA, IL2RG, INS, IRGM, ITGAM, ITK, KRAS, LEMD3, LIMK1, LMNA, LMX1B, LPIN2, LRRC8A, MAGT1, MASP2, MEFV, MRPL36, MS4A1, MS4A2, MVK, MYD88, NANOS1, NCF1, NCF2, NCF4, NFKB1, NFKBIA, NLRP3, NOD2, NOS1, NRAS, PALB2, PDHX, PDX1, PEPD, PIK3CD, PIK3R1, PLCG2, PMP22, PNP, PPY, PRF1, PRKDC, PSMA7, PSTPIP1, PTEN, PTF1A, PTPN2, PTPN22, PTPRC, PXMP2, RAD51C, RAG1, RAG2, RFC2, RNASEH2A, RNASEH2B, RNASEH2C, RNF213, SAMHD1, SBDS, SCN9A, SERPING1, SH2D1A, SLC16A2, SLC19A2, SLX4, SRCAP, STAT3, STX11, STXBP2, TLR4, TNFRSF13B, TNFRSF13C, TNFRSF1A, TREX1, TYK2, UNC13D, UNG, VPS13A, WAS, WIPF1, XIAP, XRCC2
Column: Data_Sheet_1.XLSX-Immune_disease-Approved_symbol; Data_Sheet_1.XLSX-Immune_disease-HGNC_ID
Caption: (Kalia et al., 2017). The virtual gene lists per panel can be found in **Supplementary File S1**  Contains lists of genes for each category of virtual panels  Click here for additional data file

Genes (16): ANK2, APC, CFTR, CHEK2, F2, F5, HABP2, KCNE1, KCNJ2, KCNQ1, MSR1, MUTYH, NBN, RAD50, RNASEL, SPINK1
Column: fgene-11-00619.nxml--Gene_ClinVar
Caption: According to our protocol, we proceeded with the analysis of “actionable” variants (**Table 2**)  Representative list of patients with actionable variantsKCNJ2KCNQ1SPINK1CFTRANK2MSR1RNASELKCNE1HABP2F5CHEK2MUTYHF2RAD50NBNAPC

Paper: PMC7338716 (part 2 of 2)
